Paper: PMC7841321
Source: Rummagene, which extracts columns of genes from supplementary tables. Genes are given as human symbols even where the study used another organism, and not in the table's order.

Column: mmc1.docx-2-Gene
Caption: Supplementary Information
Genes (39): GMDS, UBAP1, ELOVL7, PDE3A, MSH3, KAZN, UBASH3B, PRKAR2B, RNF212B, RAD51B, SLC24A3, PRTFDC1, FERMT2, ZBTB16, SPATS2, CCDC3, GNG12, EGFLAM, HEMK1, ROR1, GRAP2, PARD3B, TAOK1, CDC42EP3, ARHGAP32, FXN, AIG1, APBA2, SLC9A9, MYLK, ITCH, NPRL3, RYR2, RUFY1, PARVB, TSPAN9, MAST4, UGGT1, WASF3
